Paper: PMC3426197
Source: Rummagene, which extracts columns of genes from supplementary tables. Genes are given as human symbols even where the study used another organism, and not in the table's order.

Column: CMMM2012-712542.nxml--Gene_symbol
Caption: while the proposed method attains CV error rate below 10% at several feature levels. **Table 10**  Selected biomarkers on the lung cancer datasetCYP4A11—CYP2D6ATP6V0A1GAPDHH2AFZEIF4A1RFC1CYP2J2CATR1ZNF212TXNCDH8CHADSMARCD1NPAS2SEC61BPSME2SULT1E1VDRRELAS100A11CX3CR1SF3A3
Genes (22): ATP6V0A1, CDH8, CHAD, CX3CR1, CYP2D6, CYP2J2, CYP4A11, EIF4A1, GAPDH, H2AZ1, NPAS2, PSME2, RELA, RFC1, S100A11, SEC61B, SF3A3, SMARCD1, SULT1E1, TXN, VDR, ZNF212
